Source: Rummagene, which extracts columns of genes from supplementary tables. Genes are given as human symbols even where the study used another organism, and not in the table's order.

Genes (9): ANGPT2, CSMD1, KLF7, MCPH1, MTAP, PACRG, SEMA5B, SMARCA4, ST6GALNAC3
Column: pone.0091404.pdf-0-Gene

Paper: PMC3961262
